Paper: PMC10832198
Source: Rummagene, which extracts columns of genes from supplementary tables. Genes are given as human symbols even where the study used another organism, and not in the table's order.

Column: 12967_2024_4900_MOESM1_ESM.docx-0-Gene
Genes (12): COL1A1 COL4A1 COL4A5 ELN LOXL1 MAPK8 MMP2 SMAD3 SMAD6 STAT3 TGFB3 TGFBR2
